Gene lists read by software from the paper's tables and supplementary files (Rummagene). Names were converted to human gene symbols, whatever the organism studied; row order is not kept.

Genes (36): F3 ARID3A IDUA BTK NAGK CAMK2A KLKB1 BMP1 IL1A KDR DNAJB1 MMP7 INHBA AKR7A2 MET HSPA1A CDH5 IGF1 CCL25 AGER HMGB1 NID1 DAPK2 CNTF LYN DPT CAMK2D BIRC3 FCN2 CD86 FYN AIP ICAM5 CAMK2B CLIC1 METAP1
Column: 41598_2024_81277_MOESM1_ESM.pdf-1-Unnamed_2

Genes (19): SHC1 XPNPEP1 RAN PRKCQ POMC STC1 PPID PDPK1 PDE7A VEGFA SERPING1 PTK6 PGF SAA1 TNFAIP6 TIE1 TEC SGTA SIGLEC6
Column: 41598_2024_81277_MOESM1_ESM.pdf-2-PDE11A

Paper: PMC11681054
